Paper: PMC10341991
Source: Rummagene, which extracts columns of genes from supplementary tables. Genes are given as human symbols even where the study used another organism, and not in the table's order.

Column: ijms-24-10437.pdf-0-TRPM_Channel
Genes (5): TRPM5 TRPM2 TRPM7 TRPM1 TRPM8

Column: ijms-24-10437.pdf-2-TRPM_Channel
Genes (7): TRPM8 TRPM1 TRPM3 TRPM7 TRPM5 TRPM4 TRPM2
